Paper: PMC3522295
Gene lists read by software from the paper's tables and supplementary files (Rummagene). Names were converted to human gene symbols, whatever the organism studied; row order is not kept.

Column: supp_M112.386938_jbc.M112.386938-1.pdf-1-USP15
Caption: Supplemental Data
Genes (10): USP49, USP39, OTUD6A, USP36, PAN2, TNFAIP3, USP21, OTUB2, OTUB1, USP32

Column: supp_M112.386938_jbc.M112.386938-1.pdf-1-TRIM74
Caption: Supplemental Data
Genes (24): TRIM5, PCGF6, LRSAM1, RNF5, TRIM25, TRIM2, TRIM35, TRAF6, RNF185, RNF144B, RBCK1, CBLC, TRIM27, TRIM26, DTX3, TRIM23, RNF2, RNF126, TRIM8, TRIM39, TRIM74, TRIM9, RNF144A, TRIM46

Column: supp_M112.386938_jbc.M112.386938-1.pdf-2-TNFAIP3
Caption: Supplemental Data
Genes (9): ATXN3L, YOD1, VCPIP1, EIF3F, STAMBPL1, BRCC3, EIF3H, COPS6, PSMD7

Column: supp_M112.386938_jbc.M112.386938-1.pdf-2-RNF185
Caption: Supplemental Data
Genes (25): UBOX5, DTX3, MKRN1, RNF126, TRIM31, RBCK1, RNF144B, RFWD3, TRIM39, TRIM74, TRIM25, TRAF6, TRIM46, TRIM8, TRIM5, TRIM35, TRAIP, RNF32, MNAT1, BFAR, ANAPC11, TRIM34, RNF5, TRIM26, TRIM36
